Source: Rummagene, which extracts columns of genes from supplementary tables. Genes are given as human symbols even where the study used another organism, and not in the table's order.

Genes (9): ATP5PF F11 F12 F2 F3 F5 F7 F8 F9
Column: Data_Sheet_1.docx-0-farm
Caption: cloaca stool samples were collected from 13 chicken farms in Qinghai Province (Figure 1A; **Supplementary Table 1**)  Click here for additional data file

Paper: PMC9354467
